Paper: PMC3561630
Source: Rummagene, which extracts columns of genes from supplementary tables. Genes are given as human symbols even where the study used another organism, and not in the table's order.

Column: fonc-03-00014.nxml--Chemotatic_receptors
Caption: activating receptors, the latter also comprising receptors for cytokines, chemokines, and adhesion molecules (Table **2**)  NK cell receptorsCCR2CCR5CCR7CXCR1CXCR3CXCR4CXCR6CX3CR1hChem23RS1P5
Genes (9): CCR2, CCR5, CCR7, CX3CR1, CXCR1, CXCR3, CXCR4, CXCR6, S1PR5
